Paper: PMC1550402
Gene lists read by software from the paper's tables and supplementary files (Rummagene). Names were converted to human gene symbols, whatever the organism studied; row order is not kept.

Column: 1471-2164-7-188.nxml--Symbol_of_the
Caption: domain yielding a total of 22 proteins containing one or two DCX repeats (Table **1**)  Sequence relationships between human and mouse proteins containing one or two DCX domainsDCXDCLKDCLK2RP1RP1L1DCDC2ADCDC2BDCDC2CDCLK3FLJ46154BAC26042
Genes (10): DCDC1, DCDC2, DCDC2B, DCDC2C, DCLK1, DCLK2, DCLK3, DCX, RP1, RP1L1

Column: 1471-2164-7-188.nxml--Symbol_of_the_1
Genes (9): DCDC2, DCDC2B, DCDC2C, DCLK1, DCLK2, DCLK3, DCX, RP1, RP1L1
